Paper: PMC10327164
Source: Rummagene, which extracts columns of genes from supplementary tables. Genes are given as human symbols even where the study used another organism, and not in the table's order.

Column: media-2.xlsx-Sheet1-Unnamed_18
Caption: expression was repressed (Figure 2C, D; Supplemental Figure 2B, C). The corresponding gene lists (**Supplemental Table 1**)
Genes (2351): TLNRD1, CFAP97, PAK3, UBR5, CPEB1, STARD5, ZNF367, NBPF1, GPC2, NBPF12, SH3BGRL2, GREB1, KICS2, HSPA6, CPEB3, ADAMTS14, CDH20, ETV3L, POFUT3, FBXL7, KLHL8, PPP4R2, MDK, PREX1, TRIM25, DIAPH1, DUSP7, SEMA3E, PTP4A3, DSTYK, PRRG4, ZNF528, SECTM1, TRIM69, CFAP126, HNRNPA1, ACVR2B, PLPP3, ZBTB26, HMX3, RASSF9, MERTK, NFYA, SAMD9L, TMEM35A, NUMA1, ZNF385A, RCSD1, ARRB1, PARP3, HOXB7, LANCL3, PPP4R4, KATNIP, ZNF782, DMBX1, DLG3, PARD6A, KLF10, TMEM119, AVIL, GPR153, AGAP1, EMILIN3, C1QTNF6, ITGA6, PAPPA2, MMP2, GTF2I, BMP3, BRD3, CHST11, COCH, CRYBG3, PRDM8, HIC1, PPP1R15B, OTUD7B, NAMPT, IFIT3, PRPF40B, USP42, PCDHB6, ATG4C, NLRC5, NFIC, PLPPR5, NET1, SLC35E4, LRATD1, RUMY4, LGI2, TOB2, SLC31A2, CERS6, CD37, ELF1, ZC3H13, NNT, ZCCHC2, OASL, MEGF10, CTDSPL2, RGL4, TBATA, BTAF1, C3orf52, SLX4IP, NEFL, FSIP1, MME, KDM2A, HOXB8, MSMP, ARL9, SPIN1, CARD8, ZKSCAN8, GIGYF1, HERC5, PYGM, RADX, TMEM130, TRHDE, PMFBP1, AKR1C1, PTK6, LEF1, MTCL1, CHD6, TMEM8B, CCDC171, KIAA1549, KLRK1, SYNGAP1, RSPRY1, ZNF74, PPT1, NKAIN3, SSTR2, ZNF195, ASB13, DTX3L, ZNF224, RHBDL3, FAM20A, PSEN2, ZNF426, PSIP1, IL7, BICC1, NES, DIP2B, PCDHGA7, PROCR, TUBB3, FOXD2, C1QTNF1, STAT5A, ASB9, SEC16B, NUP160, BMP2K, HMOX1, KANK4, PTPRA, AXIN2, FAM222A, PCDHB8, COL27A1, RAB26, DNAJC27, BCL9, MYH15, FOXP2, ACP5, RNF128, ZNF660, PLCL2, ACSF2, SULF1, SOD3, ARHGEF3, GMEB1, MAP9, KPNA5, SLC35F2, PCDHB2, ZFP69B, PIK3CG, SPATA6, AMY2B, RAB29, USP36, NECTIN1, LPXN, RAPGEFL1, PAN2, CHN1, CHD9, SLFN5, DENND4A, RGPD8, WDR82, FOXF1, PARP10, PCDHGC5, TRIM8, MEGF9, NPHP1, PNRC2, HES7, MROH1, TMEM229B, COL6A3, PPTC7, CDX1, SEMA3D, IQCE, PCDHGA9, MAST3, TSC22D1, ARID4B, FLT3LG, GAB2, ZNF420, LMNB1, SARM1, CNIH3, SMAD1, PCDHGA10, PRDM16, CBARP, MAP3K8, STARD9, ICA1L, RIMKLB, TBX3, PLA2G4A, SMARCD2, TXNIP, CHRNA3, ZNF813, HIVEP2, PGAP1, ZSWIM6, CENPC, FAM117B, TXLNG, MMP1, PCDHGB2, DNAAF4, POGZ, AKR1C2, ZNF487, CD83, ASIP, FNIP1, ZNF318, PLSCR1, SLC60A1, EFCC1, SLC43A2, CYBRD1, DLG2, RNF112, MYO1B, CXCL13, SPRY2, ZCCHC12, ABCC5, IRF2BPL, ANK2, DNAH11, CD109, EYA3, C10orf105, JADE2, IRGM, TERT, RBBP4, SLC5A3, DPYD, SPRED1, NOMO2, GBP2, AASS, TFCP2, MAP7, TBC1D8, HOXC9, CACNA1S, SEMA7A, EGFR, ATXN7L1, COQ8A, ZNF365, FGD6, SP4, GBP5, HOXD8, SERINC2, B3GALT9, PRMT9, SPART, ZBTB39, SEMA4B, TAF1, EREG, TRIM14, ROBO1, MNS1, EFNB1, ATXN7L3B, PHF2, MAPK8, GSTT2, MORN3, B4GALT5, PTHLH, INIP, HOXD1, KBTBD11, RFTN2, CYP2J2, REG4, NOL4L, EPC2, GADL1, CCDC121, DAB2IP, MICU3, RTN4RL2, MR1, IKZF4, SCUBE2, LDB2, STAT3, KMT2E, FCGR2A, TSSK4, ZNF214, SH2B3, EMILIN1, LDB1, TMEM185A, GPC5, HMGCS1, FMNL3, PHC1, TLR3, CPS1, ELK3, GOLGA8Q, ITPR3, PCDHA2, CCDC30, TAMALIN, PARP8, GPRASP2, IL20RA, NKD2, OAS3, SAMD15, LMBR1L, FRRS1, CRYBB1, MTSS1, VWDE, ZNF281, CASP1, ZFYVE28, SRPX2, BTC, FOXO6, MAB21L2, ERN1, UGCG, ODC1, MYCL, DISP1, NALF1, IFT140, CLIP2, ABTB3, JAK3, SLC6A15, NAPEPLD, TNNI3K, HOXD9, GJA3, CLCN5, FGFR1, IGSF9, EEIG1, TRPC1, PDGFD, CCDC13, PRG2, CYP19A1, KCNAB1, LINGO1, HMGCS2, DUOXA1, ZNF678, ANXA2R, SNX13, FOXO3, TMEM94, TIE1, ARID4A, MFAP2, BTBD3, FGF18, SHC3, MYO18A, FAM171B, TSPAN32, SLC16A9, MCOLN2, EIF4EBP2, LACC1, TXLNB, SHPRH, SEMA4C, CCNG2, MTCL3, TNC, SIT1, THBS4, LY96, IFI44, ZNF584, CTSS, PIAS2, TMEM140, KISS1R, ROBO2, NEK4, EPB41L2, TET3, CST2, NHSL2, EML6, FAM161A, TP73, ITGA2, NIN, APOL1, RCN2, CDK8, YLPM1, NTRK1, TRERF1, ADAR, QRFPR, JAKMIP2, ZNF627, DDX21, FZD1, SMIM3, OSCAR, USP6NL, LMNA, HSF4, PCDHB11, RBM47, RAB11FIP4, PARD3, PRKAR2B, DZIP3, F2RL3, NBPF9, CCN4, EMP2, TENM3, PCDHB5, APBA1, GNG2, SHOX2, STEAP1, FNDC3A, DNAJC22, BEND6, RFX4, SIK3, LRBA, NAV2, SLC13A4, COLEC12, ASPH, ZSCAN23, NHLRC4, KCNK15, DYDC2, TMLHE, ADGRL4, SAPCD2, KIF5C, MAGI2, MOB3B, ZNF432, XRN2, MATN2, TRUB1, GPR88, ERV3-1, AMMECR1, RTKN, RBM15B, OAF, ZNF107, SLC16A14, HOXA7, ZNF254, SEMA3A, SLC25A29, MAML3, CHST1, GAS1, KIRREL1, DPYSL3, PM20D2, RASSF8, SCN8A, ARHGAP30, IL1RN, KCNAB3, FGL2, AMER1, GBP4, CLSTN3, ZNF516, SHROOM2, PDZD8, AMIGO3, WWC1, IQCH, NPC1L1, PRMT3, ATL2, ASGR1, TUT4, PRKAB1, TNFSF10, SOX6, LIN52, AMDHD1, TLR1, FKBP7, HOPX, N4BP2, C1orf115, TOX, PPP1R42, PTPN13, AIM2, ZNF217, FHOD3, TMEM244, NCKAP1L, BIRC3, KLHL11, PNISR, ATP6V0A2, ADGRL2, WDPCP, RGS16, RAB38, NPL, STARD8, GAB3, FAIM2, HMGA1, ZMYND8, NBL1, CRIP3, CDH12, ADRA1D, PCDHGA2, WDR35, ZNF618, TSTD2, CLIC2, HOXA13, ANKRD28, GGN, TMEM100, PFAS, HBP1, IFIH1, FOS, PCDHB9, DLX2, C1S, KAT6A, SPATA17, ITPRIPL1, SETBP1, CAPSL, TYRP1, OSR2, CADPS2, TSPAN11, SNTB1, TMEM221, ABCB4, TMX4, MYLK3, PARD3B, SULT1C2, SOHLH2, LSP1, SLC6A7, ZNF519, SOCS4, PSD3, CCL7, LBX2, AMHR2, STAR, TEX9, ZNF41, OLIG1, KLHL20, PLAG1, SPINK2, FAP, PITPNC1, AMDHD2, IFT56, NCOA2, HOXA2, RAG1, TOP1, FAM161B, NFATC2, SLC26A1, SELL, PROX1, SLF1, ARSG, HMSD, TNFRSF8, SORD, GTF2H3, STK17B, TYW1B, CISH, ZFP14, STAMBPL1, ANKRD44, ARID1B, FAM227A, NPAT, STAC3, PCCA, JUNB, ZFTA, GCOM1, RBL2, SH3TC1, TCAF1, PYROXD2, MC4R, SLCO4C1, HDAC9, DGKG, ZNF134, SIX1, ANXA9, AEBP1, RPS6KA5, ENOX1, PCDH20, DCTN4, KLHL2, KDM3B, HLA-A, CRYBG1, CBFA2T2, SLC39A11, SLC25A21, SLC27A3, BDKRB2, TGFB3, ANK3, WDR11, NFATC1, TTC39C, MYO15A, TLX2, SARDH, PRR29, ZNF442, AADAT, ZEB2, NBPF10, RAC2, IL15RA, POMK, SAXO4, GRK3, SATB2, DHX58, MGAT5, PTPN5, NFATC4, ZBTB2, WDR37, ZNF808, AGBL2, ASXL2, ZNF117, CDC14B, HPCAL1, FTCDNL1, ABHD12B, SPEF2, CBLN3, ZNF689, CRACD, PTH1R, DRAXIN, AGO4, LPAR1, SIPA1L2, VCAM1, PTPRN2, BCL2A1, MAP2K6, MCM2, AGAP4, CCDC69, PRRT2, ZDHHC23, FCMR, ADGRE5, TSHZ1, GPATCH2, COL6A5, PATZ1, IFI30, PRIMPOL, INKA1, IL2RB, ERAP1, ZDHHC1, CDC7, GCFC2, IQSEC1, SWT1, ACE, FGD1, RCC2, P2RX5, EEPD1, H3-3B, GFRA3, FCGR2C, EPHA4, STAG1, CCDC39, CCDC188, CFAP91, GDPD1, ACVR1B, CROCC, WDR31, WDR17, ST3GAL4, TNN, KBTBD4, IFT57, PRKG1, CTTNBP2, PIP4P2, MIDN, ZNF697, REL, GPATCH8, PCDHB7, OGN, HES6, ARHGAP20, ABRAXAS1, C3, XPNPEP2, TNFAIP2, RAD21, ACAD11, RCAN3, SOCS1, SLC4A8, CASP8, PAQR3, SAMD9, EDIL3, OBI1, LRRCC1, TNFSF11, SUSD6, TMEM150C, TNFRSF1B, DHFR2, CARNMT1, HOXA9, FRAT1, EPHX4, CBFB, STN1, CCDC154, PDE7B, MDFIC, DKKL1, SEMA5A, SLCO3A1, MMP9, PAQR8, ACP3, SLC17A7, CMTM1, CYS1, GVQW3, TMEM86A, CALHM2, FAM111A, ZNF484, SHROOM1, SYPL2, MMP14, INSYN2A, ANTXR2, DRP2, CARD16, KHSRP, PCDH7, FUS, TMCC3, ASH1L, HID1, NEK9, SALL2, CLMP, DUSP2, EDNRA, PRRT4, TCF4, DDX60, ACER2, APP, RGS2, ZNF267, STRIP2, SETD1B, GLT8D2, ZNF70, RERG, ONECUT2, ZCCHC14, SSX2IP, GLB1L, HOXC8, MMP11, PCDHA6, PANX1, GPR162, TET2, TDO2, CLCN3, TCN2, MGAT5B, PSD2, C3orf80, LIN7A, KIF21B, CAMK4, FAM13A, CARF, ARID3A, TCF21, C8orf89, SPINK13, ELFN1, DRC7, HAND2, PHF3, SRPX, ZMYND15, CMTM3, ADAMTS4, RHBDF1, DYNC2H1, ZSCAN20, ZNF157, SH3BP5, TNFRSF10A, LRCH2, CD47, SERF1A, NRIP3, INCENP, SRGAP2B, RCBTB1, NEMP1, IFIT2, CSF1, RDH12, MCUB, LIPT1, PARP11, MFAP4, POM121C, ADAMTS9, PPM1L, MRPS31, IFIT1, ALDH5A1, UNC80, SP3, PCDHGC3, ZNF703, HOXD3, HIC2, CDKL5, WNT10A, KLF15, YWHAQ, KIF3B, GRM3, SLC35D3, NOS1AP, GNAQ, ITGAX, FHAD1, RSPO3, PACSIN1, CENPO, GSN, M6PR, ISLR2, RIN1, ZNF532, PRDM1, PCSK9, MILR1, PRRX2, FRMD4A, TRAM1L1, LRRC4, FKBP5, PDIA4, RNF138, CAMK1G, EFNB3, CFAP54, ITGA4, PDIK1L, CNTNAP1, NCR3LG1, PLEKHA6, TMEM158, CCDC191, BCL2L11, ACER3, MEF2C, ZNF391, FUT8, ZBTB14, HOXA10, LIFR, GPR3, ITPKB, CUL7, PCSK5, GUCY1B1, SUSD4, ABCB1, ADGRB2, GALM, CDK19, PASK, STAB1, SLFN11, DDHD1, GOLGA7B, MMP13, FCRL6, NPIPB13, FOXQ1, TOR1AIP2, XKRX, COL6A1, PIK3R3, RGS17, PALD1, ERCC6L2, NXT2, RASL10A, CILP2, SPOCK1, BTN3A1, TNFRSF21, CACNA1G, HOXC4, SEMA4A, RALGAPA2, AK5, INTS8, NRG2, ZBED3, BMF, BACH2, SECISBP2, FRAT2, ST8SIA1, PHETA1, PCDHB13, SP6, CCDC88A, BTBD9, CCN5, MCOLN3, PCM1, PLK3, MIDEAS, PIKFYVE, SERPINF2, CDK17, GRID2, HOXB3, RAB27B, IFI27, NFKB1, OSBP2, SLA, HOXD12, RSPH4A, WLS, CFAP119, VSNL1, VEGFD, KLHL15, ANO8, LPIN3, MBTD1, FER1L6, ADAM11, SLITRK5, AKR1C3, MED13L, RAD9A, ARHGAP18, ACAD10, FAAP24, JAM2, METTL9, TUBA8, FABP3, TECTA, RPIA, SLC20A1, PLAT, ZBTB34, GSTT2B, MINPP1, SPRY4, SLC15A3, CIC, AKAP7, DTNA, MTBP, CCDC71L, ST14, GIMAP2, SMIM10, PTGES3, CLEC18A, SLC40A1, TYRO3, FBXL19, EPHA3, ARHGAP24, ZBTB10, DHX33, CRISPLD1, SIRT1, TNFRSF6B, CAPS2, CD276, SCML2, SAV1, TMEM51, ZDHHC20, CASKIN1, CASS4, ZNF184, SP7, PTH2, AFF1, OGDHL, SMOC1, ZKSCAN7, CRABP1, NOD2, PBX1, SLC25A53, BAALC, KAT6B, SPRED3, THEMIS2, RFX3, SERPINI1, MYBPH, TNFSF4, NAALAD2, ZNF169, CCNE2, TRABD2A, ZNF804A, OAS2, NHLRC3, USP18, IFNE, WWTR1, B3GNT9, ENPP1, HAPLN1, CUBN, HOXA1, CDH11, HHLA2, ARAP1, ATF7IP, TAFA2, VWA3B, TDRKH, EXTL3, B4GALT6, CFH, RAP2C, SLK, WNT11, NR2C2, ZNF496, CAPN5, YES1, LPCAT1, HOXB4, PDE2A, RGCC, EMP1, TMEM163, LRCH1, IRAK1BP1, OTUD3, IFI44L, ZNF136, AJM1, PDGFRB, DMRTA2, BMP4, SLC9A3, KITLG, RAB11FIP3, APOL4, ZNF503, GABPA, PRDM4, SERPINF1, CCR1, BEAN1, ACKR4, MLPH, SNED1, PDZRN3, RFX8, SERTAD4, UNC119B, LRRC8B, PWWP3B, GPD1, BMPR1A, CIT, GPR84, HS2ST1, GUCY1A1, MLXIP, NR5A2, PAX9, KCNJ15, KDM6A, HOXD11, CLCN4, SCAF8, SLC43A3, GPRIN1, HFE, MARVELD1, ZNF623, CDH18, MRTFB, CA4, CFAP161, NECAB2, FOXO1, SLITRK3, EBF4, GJB2, IFNA1, CTNNB1, PCDH12, PROSER1, AMBRA1, UBN1, DCAF1, SCN3A, REEP6, THRA, UBE2L6, RASEF, ARID2, EPC1, VGF, CCDC57, CSTF2T, PLCD4, FAM53B, DBF4B, ZEB1, GLI3, SOCS7, CEND1, CITED4, EVI2B, SMCR8, NRXN2, GABRR2, SOX18, HOXB9, HEY2, WT1, NEU3, ADCY3, FNIP2, LRRC55, PLEKHH1, SYT14, MLLT6, HDC, ENTPD5, HOXA6, CHRNE, SOX2, TXNDC16, BRME1, INSYN2B, LRRC75A, PTBP2, FABP6, MAP3K13, VASH1, CHSY1, DUSP6, MSX1, PRF1, TEKTIP1, ADAM23, CSNK2A3, SEMA6B, URB2, LRP11, DNAJC12, SYCP2L, SATB1, SLC18B1, SH3PXD2A, TUBGCP4, GFI1, PCDHB10, LRCH3, SIN3A, ADAT1, NBPF14, RTKN2, COL6A6, EXOC6B, NOD1, FAM171A2, PDPR, ARID3B, SH3PXD2B, LTBP1, HAS2, NCALD, JPH4, CDKN2C, LRAT, IFI6, KLF5, RASL12, LIMK1, UVSSA, RASGRF2, CGN, RGS8, BCL7A, HOXD4, COL14A1, KIAA1958, SOCS3, YPEL4, ATP9B, HERC6, A2M, DDIT4L, CIMAP1B, PECAM1, CACNA2D1, POLM, MBD5, ESRRG, GRIN3B, ZC3H4, RESF1, TAP2, CDYL2, C3AR1, VGLL4, KBTBD7, KIF27, GABBR1, SYT7, SMARCA5, H3-3A, GMCL1, DOCK4, ZNF827, KMT2A, ZSCAN31, FICD, DGAT2, LDLRAD3, LNP1, PRTG, ETV3, DUOX2, SRGAP2, ZNF280C, EGR1, PARP14, ADGRB3, VASH2, ZNF121, BFSP1, ZNF675, AHRR, TMIGD2, MARCKSL1, CEP57, NKAIN2, ISL2, GPR156, THAP12, NDP, LRRC15, TBX2, ALX4, KLHL14, NTSR1, MT1X, BCOR, RASA2, LRIG2, SIM2, PHYH, UNC5B, SYT11, GGTA1, CYP4F2, TRIM44, LIMS4, CRYBA4, KCTD12, NDRG2, ZNF594, NAB2, CHAD, CASP4, PTPN22, PRLR, C2CD5, CARD6, DLEU7, PABIR3, MATR3, CTDSP2, FJX1, DUSP4, CEP97, KLLN, ADGRE1, IL11RA, ZNF48, CNGB3, CREG2, E2F5, CCNA1, FMNL2, ELAPOR2, BTG1, AGAP2, SENP1, CDC42SE1, CD33, LGALS3, ACVR1C, CDC25B, SAMD4B, LATS1, PYGO1, TRIM52, EZH2, HMGN2, TMEM232, HELZ2, FBXL14, OSBPL3, DDI2, NDRG1, SVEP1, ICAM5, SKAP1, ZNF778, BEND3, ARHGAP22, TBC1D4, CUL9, IKZF5, ATG16L2, GDF11, LRIG1, CNNM4, TMEM154, ECM1, WIPF1, RAB3IL1, NUTM2A, NRIP2, POLR1F, PCDHGB7, CTSC, C14orf132, RAB43, C2CD4A, DYRK3, DAZL, BDKRB1, EIF3A, SAMD13, RCOR2, NOTCH2, SOBP, GLUL, PCDHGA1, HOXB6, FSD1L, SLC9A9, RRP1B, NMBR, HECTD2, CCDC7, APOBEC3G, RNASEL, MAN1A2, LCORL, RBP5, ADNP, SPEF1, HHAT, KIAA0825, CPN2, ZNF680, GRK4, STK4, CD82, GPATCH11, LMO4, MAML2, RECQL, TMED8, LPIN1, TAOK1, IFT88, TFAP4, BNC2, PRDM15, CD68, SH3BP1, MEIS2, STK3, RASGRP2, POLA1, GUCA1B, CFI, C2orf81, LMTK1, ZSCAN12, PCDHGB4, ADGRL3, RBM12B, CTSO, DISP3, EPSTI1, MSANTD2, NETO1, ZCCHC18, CHD4, CACNB4, C1R, TIGD1, CDH23, RASSF3, FANCL, MEX3A, DOCK11, SNX9, SKP2, PCDH9, NLGN1, POU3F3, TRIM38, NLRP11, MEIS3, CITED1, GALNTL6, ASB16, FAM149A, MAP3K12, MAN1A1, OTX1, TNRC6B, HDAC4, ZCCHC24, KYNU, LPAR3, ADAM33, ZNF713, ATP2B1, C1QTNF7, FOXG1, BCHE, ADNP2, ZBTB7C, TP53INP1, MGP, TEX11, PCDH17, ATAD5, SLC44A3, PFKFB2, ANKRD36, CRAMP1, ARRDC3, TSKU, IL19, ASCL1, ETV1, PDE4B, LUM, OAS1, PCDHGB1, ZNF572, ACSM3, TRPC3, EMB, GRAMD1C, TCF7, KCND1, MREG, TMT1A, ZFP37, BST2, NCOA6, CDHR3, ZNF616, BRAF, LRRK2, HES2, POU3F2, SHPK, TCERG1, MSX2, RNF150, RTL6, SMARCC1, MYBBP1A, ST8SIA5, ADAM22, CEP162, PPAT, ELOVL4, BMERB1, TMEM38B, DIRAS3, HLA-B, MMP19, PARP1, DPP4, EFCAB14, SPIN4, ANKDD1A, ACACB, OSR1, LRRC17, MYSM1, KIF13B, TWIST2, RSPH14, PRKAR1A, SUOX, EVC, SREBF2, PGBD4, ZNF625, CA12, TFAP2A, GMPR, BORA, ENTPD8, LASP1NB, ZFPM2, BIN3, ZNF843, FAM180A, SLC30A1, DHX8, ZBTB46, ZCCHC3, HOXB5, PTPRE, SAMD11, ANTXR1, PLEKHA4, KLHL3, ARHGEF40, LRRTM2, EHD4, RCAN2, ELK4, PMEL, PRRX1, C15orf62, SPN, NAPRT, ZC2HC1A, ALX1, CLEC2D, PLEKHA5, EGR2, GOLM1, CPE, KHDRBS1, MAP4K4, IGDCC3, DGLUCY, GOLIM4, SLC12A7, NAT16, DNAH6, USP49, MOV10, GPSM2, ARHGEF11, EME2, CCDC146, HNF4G, CYP4F3, STT3B, MSR1, HOXB2, NBPF8, SSBP3, DLX1, STEAP2, PDGFRA, XIRP1, PDE3A, DUSP10, FGF5, ULK3, ZNRF3, PCDHB12, PITX1, SKIL, DMRTA1, TWIST1, CLPX, IL22RA1, KIAA0319, CNIH2, HECW1, NFE2, EVI2A, CACHD1, TMEM132B, MAP1LC3C, MAF, PTPRK, SLC41A2, SEMA4F, MAP3K5, ROR1, PABIR2, APPL2, FNBP4, HOXC5, EXPH5, F13A1, MX1, TUT7, ZNF597, PCDHB3, DIAPH2, SLC34A3, TMT1B, ITGB8, SLC14A1, BTN3A2, LRFN5, ZFP62, CLEC2B, NBPF20, TOR4A, AP1AR, SLC45A4, PCDHA4, COPS8, BDH2, NKAIN1, PROM2, CTSB, KIF18B, RIPK3, IPMK, TSHZ3, EPB41L1, SFXN5, RASSF5, THEM4, GPR85, SEPTIN6, MIPEP, CLCN2, TBC1D14, SCPEP1, ADSS1, CELF6, KIF15, HAP1, CABLES2, UHRF1, ERAP2, PCDHB4, ANPEP, TNRC18, TSGA10IP, SLC15A2, SPATA13, PHF6, EDEM3, HOXC10, ADAMTSL2, KIF26B, ATAD2B, A4GNT, ARAP2, GRAMD1B, PURA, DENND2C, PTMA, NKD1, PLAGL2, PLCG1, ASTE1, ZNF354B, NBPF11, TGFBR3, ADAM17, CCN3, KIF2A, GPCPD1, ITPR1, PLCH1, DLG5, MT1E, GALNT7, NPY5R, ARL5B, ERMP1, SLC1A3, ANAPC1, FSIP2, HOXA4, CLYBL, CEP192, NDNF, IGFBP5, CRYL1, ADAMTS3, TNFAIP6, CES3, WDR81, FAM167A, NDST3, EGR3, CEP290, KANK2, THSD7A, HOXA11, LHX9, IDO1, THRB, MX2, ZNF333, H6PD, CRABP2, ITPKA, RAI1, CLGN, RNF212B, PIK3R1, PCDHB14, GREM2, SH2D2A, MEX3C, TIMP3, H3-5, CHRNA5, SLC35E2B, MFSD6, SERPINA1, DOK6, AOC3, GLIPR1L1, PTPRS, ZNF570, GOLGA8N, STRN, NCOA1, TRIB2, PLXNA1, PTGER4, TAC3, C4B, KIAA1614, ETV4, KCNIP3, OPN3, WASF2, FOSL2, VWA5A, JMJD1C, TM7SF2, EIF4G3, RUNX2, ARPIN, GALNT4, SLC16A6, P2RY1, FAM168A, ARL15, ZNF740, ZNF75D, JMJD7-PLA2G4B, CH25H, COL24A1, DMGDH, OLIG2, TRPV3, UBE2H, POU2F2, SPRED2, MINDY1, WDHD1, KIFAP3, PCDHB15, TMEM169, VNN2, PANK1, GHDC, RUMY1, MTTP, SBK1, MMP17, HOXD13, RNF157, TNFRSF19, GAL3ST2, POLR2M, GABRR1, PHTF1, KNL1, ESPNL, CABLES1, INSRR, ARL13B, SPTBN5, BMI1, ZNF609, HOXA3, PTPRN, MAPRE2, PKIA, RTP4, ADGRA2, CNTLN, KLF13, FLCN, PCOLCE, GFPT2, HOMER1, SLC44A1, RIMS2, RUMY2, IFT80, BAZ2B, ZNF852, METAP1D, WNT9A, KDM6B, PRKAR2A, IFI16, CFAP69, TTC21A, ZMAT1, WNT10B, TTBK2, EP300, DUSP5, IL27RA, ZFP36L1, HMGA2, PDGFA, IFITM2, GPNMB, KLHL7, PNMA8A, PAK6, CDK5R2, PPARGC1A, GIGYF2, NCAM2, POLD3, ATP8A1, CEBPZ, XK, LLGL1, VAX2, DHX36, HSPA4L, KIDINS220, BTN3A3, IRF2, PLD6, HOXD10, BAG4, DCHS1, FRZB, PITX3, ANKRD18B, ZBTB35, CNTRL, DYNLT5, PNOC, S1PR2, LEPR, WNT7B, LTK, CHAT, ADGRA3, MCTP1, EFR3B, POM121, RAB36, ARHGEF6, WBP1L, RAD54L2, IFITM1, MORN5, ZNF792, CCNT1, NLGN3, KLRC4, CDC14C, RGP1, HESX1, ADAM10, MTF2, CILP, RILP, PHLDA1, PPFIA2, HHEX, BZW1, MAFB, EXOC7, PROS1, ADAM8, L3MBTL3, SYT1, PAM, CCSER1, ST6GALNAC3, HS3ST3A1, CCNJ, PHACTR3, BATF2, RND1, KLRC2, SLC39A8, IL10, ADAMTS12, IGDCC4, CBX6, ACSL1, FLRT2, ZNF701, SNCB, ANGPTL2, DDN, TTC29, ATP8B3, CRYBA1, REPS1, ACVR1, SFPQ, ARAP3, MCM9, PTPRG, ARHGAP12, KAT2B, SEMA6A, PRDM5, PCTP, ATE1, TMEM26, SLC19A3, LRRC46, TLE1, GALNT9, HMGCR, NRGN, ATXN7L2, LIX1L, SKOR1, TRIL, ABHD2, CDCA7L, SP110, WNT6, DNAH7, CABIN1, GON4L, ADCY8, KDM2B, B3GNT5, ZNF385D, STIM2, KHK, MAPK8IP3, GALC, SLC7A8, MARS2, TAF4, ZKSCAN1, HGF, GRIA4, ZBBX, NLGN2, DNAAF9, LRRC1, GPR68, PLXDC1, PEX1, EML4, SLC16A10, MEIS1, SOX5, WASHC2C, UBA7, RBM12, CCDC169, TBC1D16, CMPK2, CYYR1, AGO1, HPS3, SLC24A1, RSBN1L, NEURL1B, RPL7L1, DOCK10, TCF12, SCML4, RNF125, ENPP3, MFSD11, DDX11, TGFBR2, PCDH18, DYNLT4, KIF13A, NEURL1, SSBP2, NEO1, PDCD7, FRMD3, C21orf91, GTF2A1, SCART1, DUSP18, MAT2A, RTN4RL1, RHOBTB3, ANGPT1, RUNX1T1, DVL2, UNK, TIA1, HIPK3, CIMAP1C, MAP10, RNF169, ASAH2B, ISG20, CORO2B, MAN2A1, NOP9, ABTB2, IL16, DIPK2A, SNX12, IER2, LRRC8C, ATP7A, IL4I1, PER2, B2M, AUH, ZNF717, ALPK1, ARHGAP6, RSAD2, ELOVL6, WDR90, TMTC2, HS3ST3B1, SLC35D1, ST8SIA4, SYNE3, CMKLR1, EFCAB7, UGT8, OLFML2B, ATF2, DENND1B, SNAP25, AUTS2, RBM43, LYST, FEV, PITPNB, RNF148, GCHFR, NAB1, OLFML2A, DNM1, PCDHGA11, SUFU, ZNF462, POFUT4, TMEM131L, SCN7A, NRROS, MOSMO, RGPD4, GPC6, HLX, TMEM164, SYTL4, ZBED6, HEATR3, ELL, KLRC3, ZNF550, TRIB1, TIMP2, TBC1D3F, LRRC73, MNT, SMC4, HOXC13, SIK2, ADRA2B, AFDN, CSRNP2, CCDC74B, NAALADL2, BHLHE41, ZNF225, SBNO2, PARP9, TG, AQP3, IL24, RBL1, CHGB, CROCC2, FMNL1, SCYL2, CFAP44, RPGR, SRCIN1, LRRC37A3, TMEFF1, RUNX1, CDC14A, MARCHF8, PLAAT4, NYNRIN, LGALS9, WDR91, KLHL23, TGFBRAP1, LRRN4CL, EXOC6, ANKRD31, NPFFR2, FOXC1, EMSY, ABCD2, ENPP2, C2orf69, RTTN, SMARCA4, ETNPPL, SNCA, N4BP2L1, C5, ADAMTS19, PTK7, PDE7A, ANKRD45, NOVA1, SPATA7, CAPN14, SNRK, BARD1, CSRP3, SLC35D2, SMARCAD1, RBBP6, AFG2B, CHRNA1, B4GALNT3, SPAG9, BHLHE40, TMEM198, DPP8, PLEKHA8, MFHAS1, RAPGEF5, CDK5R1, STEAP1B, KIF5A, CXCL16, TRPS1, GPR65, ZSCAN2, CCDC40, ARHGAP19, TMEM67, PCDHB16, RRAGC, STK35, RPRD2, IFT70A, SACK1G, PATL2, PPP3CA, CASP8AP2, CAMK2B, GCH1, KREMEN1, BAHCC1, KIAA0232, MATCAP1, IL1RAPL1, SLC16A2, HOXC11, TRIM9, LAP3, VEPH1, SPRY1, MT1F, HCN1, MECOM, ETV5, STX17, MYLIP, ATP6V1B1, GPHRB, WNT16, CPED1, CPT1B, PITX2, VAT1L, HOXC6, KCNAB2, CRPPA, ZNF493, FMN2, CDH24, NDRG4, FOXJ1, CFAP299, PLXNC1, TIGD4, CLEC18C, COL6A2, RARG, LMLN, ID2, SOX8, ZNF430, HOXA5, IGF2BP2, NOMO3, HIP1, TPBG, CDKAL1, SOX4, ZNF223, PHACTR1, GPHN, CXCL3, YY2, CFAP263, LHFPL2, ARMH4

Column: nihpp-2023.06.30.547275v1.pdf-6-OLIG1
Genes (9): OLIG2, OSR1, CITED1, ESRRG, NR5A2, ASCL1, SIM2, SOX5, FOXD2

Column: nihpp-2023.06.30.547275v1.pdf-7-Unnamed_0
Genes (6): CLDN4, CLDN23, CLDN15, CLDN7, CLDN6, CLDN5

Column: nihpp-2023.06.30.547275v1.pdf-7-KLF15
Genes (9): TP73, DMRTA2, EBF4, SIX2, TFAP2A, HES2, POU3F2, HEY2, POU3F3
